Gene lists read by software from the paper's tables and supplementary files (Rummagene). Names were converted to human gene symbols, whatever the organism studied; row order is not kept.

Genes (29): ABCC9 BAG3 CAV3 CSRP3 DMD DNAJC19 DSC2 EMD EYA4 FKTN GATAD1 ILK LAMA4 LAMP2 LMNA MYBPC3 MYPN NEBL NEXN PKP2 PLN PSEN1 PSEN2 RBM20 SDHA SGCD TCAP TPM1 VCL
Column: v1.xml-Table_1-Unnamed_0

Paper: PMC4406804
